Paper: PMC9254217
Source: Rummagene, which extracts columns of genes from supplementary tables. Genes are given as human symbols even where the study used another organism, and not in the table's order.

Column: CLT2-12-e12178.nxml--Gene_symbol
Caption: We identified **1**  Genes involved in glutamine metabolism that are differentially expressed in both cohorts of asthmaticsPYCR1GLSGPX7OGTSLC39A8NOS2GOT2SLC7A11GOT1PSAT1SIRT7
Genes (11): GLS, GOT1, GOT2, GPX7, NOS2, OGT, PSAT1, PYCR1, SIRT7, SLC39A8, SLC7A11
